Gene lists read by software from the paper's tables and supplementary files (Rummagene). Names were converted to human gene symbols, whatever the organism studied; row order is not kept.

Genes (7): CHRNA3 CHRNB4 CHRNA5 IREB2 CHRNG SLC22A2 PSMA4
Column: npp2011232a.nxml--Gene
Caption: three treatment groups combined, was associated primarily with SNPs in the chromosome 15q25 locus (**Table 5**)  Nausea Pharmacogenomics, OverallCHRNB4CHRNA3CHRNGSLC22A2PSMA4CHRNA5IREB2

Paper: PMC3260990
